Paper: PMC6439339
Gene lists read by software from the paper's tables and supplementary files (Rummagene). Names were converted to human gene symbols, whatever the organism studied; row order is not kept.

Column: Table_1.XLSX-Sheet1-Unnamed_11
Caption: interest to Colombia, based on high levels of divergence between Antioquia and Chocó, and **Supplementary Table S1**  Click here for additional data file
Genes (73): CYP4F2, MTHFR, EPHX1, GP1BA, MC4R, SCN1A, CHRNB2, ITPA, SOD2, OPRM1, VKORC1, PTGFR, ABCG2, CYP2C9, PNPLA3, XRCC1, CYP2D6, C8orf34, FLT3, PRKCA, COMT, ADORA2A, CRHR1, YEATS4, ADD1, GSTP1, C11orf65, SLC28A3, CALU, KIF6, VDR, UGT2B10, CETP, LTC4S, CCHCR1, LPA, UGT1A1, CRHR2, CHRNA3, PTGS1, CYP3A5, FCGR2A, IFNL3, EGF, COQ2, CYP2C8, GRIK4, CYP3A4, NT5C2, CYP2C19, SEMA3C, SLCO1B1, FKBP5, ANKK1, HMGCR, ERCC1, NQO1, HTR2A, DYNC2H1, CYP2B6, UMPS, HAS3, NUDT15, ABCB1, MTRR, APOE, NAT2, DRD2, TP53, NEDD4L, CBR3, TANC1, COL22A1
